Source: Rummagene, which extracts columns of genes from supplementary tables. Genes are given as human symbols even where the study used another organism, and not in the table's order.

Genes (814): RPL41 PREX1 SYNRG SEC14L1 PLA2G7 C1orf54 FST ANGPTL8 HLA-DQB1 IFITM1 TYMP SAMD9L RPS4X ITGA4 ARPC1B SAMHD1 TFR2 CD8A GRB2 CLTA FBXW7 HMGCS2 FGFR3 FMNL2 CD160 AKR1B10 CD63 DUSP2 MAFB C1R SPP1 DAB2 KCTD12 ABCC5 EEF1B2 SRSF3 REL AKR1C2 FTL TNFRSF1B RPL36 PRDM1 ITGB2 MYCBP2 ARHGAP25 ADH1A MST1 TNFSF10 F5 JAML HMGB1 F12 SCP2 CCDC88C B2M XRN1 CD24 SELENOS SMCHD1 RPL5 CCDC186 CFH PGRMC1 RPS24 FCGR2A APOC1 SH3KBP1 PARVG RPL35A LST1 PRMT2 RPL34 AOX1 CAPZB SAT1 JAK3 TUBA4A AGXT RPL7A KLF2 TMT1A DDX3Y IGSF6 HLA-DMB PRKCB MKI67 LAPTM5 PSIP1 CD86 HLA-DPB1 CAMK2N1 GATM C1QA SNX6 UBE2J1 PON3 ARHGAP18 DERL3 PPP1R15A HCLS1 RARRES2 MSN HAL RPL13 AKR1C1 PVRIG ABCA1 RPS15 ACSL1 ANGPTL3 HSD17B6 CPM GLUL RAP1B RBM25 MAN2B1 SLC1A3 C1QC RPL10A CMBL NUSAP1 AHSG PTPN1 PTMA ANKRD12 A1CF TGFBI PLG CD27 ADGRG1 SLC2A2 RPS3A LGMN LILRB1 RAB31 IFI30 ETS1 KHK CFL1 RNASE1 UXT C5AR1 HSP90AB1 POU2AF1 NAMPT FKBP11 PLOD1 SERPINA3 PQBP1 MCL1 ALDH7A1 UBD RPS11 ACSL4 CD79A TF GZMA CEP128 SLC17A4 ACTB C1S SLA RPS29 CYP2E1 ECHS1 ZFP36L1 IL7R CNTRL CTSW ZEB2 SLC15A3 F13A1 CST7 RPS15A GPX3 PSMB9 FTH1 PFDN5 CD247 GM2A GIMAP7 C1QB RPL31 ATP6V0C MS4A1 DDAH1 ALDH2 DMXL2 SPON2 NAIP MSR1 IFITM2 FCGRT ARHGDIB TMSB4X GRN CCL5 CD7 SORD RPL26 SON ADH4 PSMB10 PEG10 ZAP70 SRRM2 KLRD1 FYN ALDH1A1 GABARAP CD2 CYFIP2 ITIH2 EHBP1L1 F2 TIMP2 NFKBIZ SLC16A1 CPB2 NUPR1 ERAP2 MPEG1 APOBEC3G FNBP1 GMFG CFD SH2D2A ZBTB38 UGDH RPS19 ASAH1 ADA2 AKR1C3 HLA-B SYNE1 MLXIPL NKG7 C2 MEF2C HMGCS1 CELF2 SERPIND1 CYP51A1 TNFRSF14 AQP9 KCNAB2 NADK2 CMTM6 NAP1L4 HLA-DPA1 SOX4 LDHB RESF1 RUNX3 DGKA ITGAX ITPR2 TM7SF2 PPP1R12A OAZ1 APLP2 NR4A2 PTP4A1 TYROBP RNASE6 RBP4 APOE TLR4 ZFAND2A NQO1 P4HB CPNE5 IER2 ANXA1 RPL10 AKAP13 CD14 SIGLEC1 CFB SGK1 ACTR3 FRMD4B DOK2 KNG1 HSP90AA1 CCR1 ARL4C CYP2C8 IGF1 RPL27A KCNA3 DUSP1 A2M EPB41L3 DSP CCDC88A UBA52 AKNA SEPHS2 GPAM JUNB ANP32B CCL3 H1-10 IQGAP1 LYST SH3BGRL PON1 MZB1 GAPDH WDR13 LRG1 CTSB NCAM1 CBR1 HP NFIA PAH DDX5 CDC42BPA PRPF38B CUTA ZFHX3 NUCLEOLIN RPL6 RGN CD84 DOCK10 LPAR6 RPS23 HLA-C CXCR4 PLEK GSN SMAP2 TC2N CD83 CRIP1 LAT2 SP110 GRINA LGALS9 HMGB2 RPL35 ACADSB TMEM176B PRF1 IDH1 MFSD1 LGALS3 RPS5 PPARA JCHAIN CDC42SE2 MAP4K1 TBC1D10C CYB5A CYBB HPR TMEM106A AFM AK4 CES2 PRXL2A RPL8 FOSB RPS8 NIN RNASET2 ATF4 ZFAND5 SERPINA6 FCER1G UBC H1-3 PTMS SP140 PTPRC CCNI SDC2 RPS3 IFI27L2 MMP9 CALM1 SLAMF7 AR ARL6IP5 CYBA JUN CTSD SLC38A1 ATF3 OSGIN1 HSPA1A PRKCH LGALS1 ANXA5 RPLP1 LYZ HGD PNRC1 ORM2 APOA1 ALDH3A2 RPS27A NAGK SCD GGTA1 IER5 ATF7IP TNFAIP2 RAP2B SAMSN1 HCST STK17B H1-4 RPL3 GATA3 ARHGAP4 TM4SF5 APOC3 ADH1B DHCR24 IGLL5 CCND2 KLRC1 HLA-DRB5 F7 TST FABP1 CP FCHO2 LILRB2 ITSN1 ERBB3 HRG ICAM3 EVL TENT5C SERPINC1 EVI2B EOMES RPL23A MYO9B FGD3 PPT1 RPS9 GIMAP4 C3 MAF IL32 HSPH1 H4C3 BAAT FOLR2 CD3E MYLK GNLY RASSF4 PCYT2 RAC1 F10 CPVL MAT1A PLTP CCDC69 EEF1D TCEA3 HLA-DRB1 MS4A7 RPS25 SEMA4D GNAI2 VTN ADI1 BST2 SPTBN1 ARG1 NCKAP1L RGL1 ZFP36L2 AZGP1 CBLB CYP3A5 NDUFS2 GNB4 SULT2A1 RPL30 UGT2B4 HERPUD1 SAMD3 ALDH1L1 EFNA1 CD3G BTG2 SLFN5 ACSM2A KLRB1 GC RPL12 CEP170 IL2RB DNAJB1 CD37 CD38 ITIH4 MYH14 BCAP31 MPP1 CD74 KRT8 PFN1 FGR TFPI RPS12 LBH GGH RPS6 RPS14 FCGR3A RPL32 PTPRE CLEC2D GPR183 HLA-DRA IL10RA FKBP15 NRP1 ADH6 IL2RG GNG2 H1-2 DCXR EFHD2 HLA-DMA ARPC2 APOH CES1 HPX SP100 C5 COL18A1 INPP5D GBP5 S100A4 KRT86 A1BG EZR YWHAZ UCP2 TMEM176A GPX2 CCNL1 KLRF1 SELENOP PKM PIM2 CD4 CTSL RGS2 CALD1 GLUD1 CD96 H3-3B ID2 FERMT3 CSF1R MYL12A IGFBP1 LDB2 CTSH EMILIN2 CLEC2B AMBP DST NPC2 RPS27 CRP MYO5A TXNIP CLU AFDN MYL6 FAU INPP4B PAG1 ACTG1 PROC XBP1 SSR4 SERPING1 FCRL3 DHRS3 TMA7 ONECUT2 ICAM2 SOD2 SYNE2 SH3BGRL3 IKZF3 MNDA SDCBP HSPA1B CALM2 PTPRF FMO5 BHMT2 SQSTM1 FYB1 FADS1 CAT CD163 LAX1 PRG4 PABPC1 FGL2 SEL1L3 CTSA ECI2 TIGIT TOP2A AIF1 FKBP5 DNAJA1 CLK1 TSC22D3 FABP5 CFHR1 SLC2A3 SERPINA5 TIMP1 ARGLU1 SLC40A1 C12orf57 GSTA1 COTL1 CCL4 ZFP36 PIP4K2A TARP EPB41L2 MYO1B DDX24 ARHGAP30 RGS1 TSPAN4 POU2F2 MS4A6A TLN1 LTB MARCKS CD68 GZMK TCF4 IKZF1 CD44 REG3A ABCB1 CD69 FTCD LIPA ISG15 FASN HIF1A FGA CNN2 TMSB10 RPL37A SH2D1B SH2D1A GLIPR2 PSME2 RAC2 MS4A4A FGB PTPRCAP VAT1 SYK STK17A RNF213 TPT1 MATK YWHAH ASPH ACSM2B SELPLG FN1 RPL18A ITM2A CFHR2 RPLP2 ALOX5AP ITIH1 FAH SLC8A1 PSAP CD52 IGFLR1 RPS20 YBX1 RPL4 GPX1 ELOB RBM39 EGR1 AOAH APOA2 POR FGG HLA-E PYHIN1 AGT TTN KLF6 TM4SF4 RPL18 KRT18 NSD3 TACC1 JUND MGST1 PEBP1 ASGR2 PSME1 GPNMB ST6GAL1 C4BPA CYFIP1 VIM TNFAIP3 SERPINF2 TPM3 PHKA2 PARP14 ADGRE5 TXK SPCS3 CTSS LCP1 STARD10 TPM4 RPS18 ELF1 ADAP2 BNIP3 TAPBP PLAAT4 CD3D ABCC2 CGNL1 SERPINA1 SLCO1B1 ITSN2 VAMP8 PTPN22 CYTH4 FCMR LAG3 SELENBP1 ORM1 CHI3L1 APCS RPS28 LRRFIP1 IRF1 BMP2K BTG1 IFI16 ARID5B GZMB IFITM3 IER3 IPCEF1 AP1B1 PHYH BASP1 LAIR1 ALDOB APOB SKAP1 RPS2 ALB LCK SPINK1 GSTP1 GADD45B ITGAL STAB1 ITIH3 MKNK1 WIPF1 ISG20 CPS1 GPC3 ERLEC1 FOS RPSA CMKLR1 PRDX4 CST3 PLEKHO1 ATF5 BAG3 SMC4 AIG1 TTR MBNL1 SMARCA1 CD8B CD6 MRC1 ARHGAP9 RPL19 NFKBIA
Column: cm9-136-485-s002.xlsx-Supplementary_Table_2-Unnamed_6
Caption: Supplemental Digital Content

Genes (885): PSAP OS9 GSTO1 SEPHS2 TNFSF10 MCL1 SLPI CIRBP JCHAIN PABPC1 APOC1 IRF2BP2 HLA-DRB1 PON3 AGXT GSTP1 PQBP1 GADD45B MYNN COTL1 APCS EVI2B SLC25A3 CGNL1 PLAAT4 APOA1 A1BG NKG7 SERPINA5 NQO1 CD2 GLUD1 RPL35 P4HB RPL29 CYP8B1 PSMD4 DOCK8 WDR13 SLC25A1 APOH CDC42SE2 COX5A GOLGA4 SPCS1 SREK1 LDHB CCT5 HAO1 PFDN5 JAK3 CYBA TFR2 EEF1A1 RPS5 FNBP1 AFM SQSTM1 SF3B1 RPS16 MORF4L1 HNRNPK CCT3 BCAP31 MEF2C PECAM1 MTDH AMBP RPS27A A1CF PTP4A1 ZEB2 KHK AZGP1 UBB EEF1D PEBP1 ZNF320 ARL4C CBLB H1-10 TNFAIP2 RPL27 SON ARG1 FKBP5 SERPINA3 SLCO1B1 SYK EEF2 SKP1 FCN1 MMP9 PAIP1 SYNE2 INSR UGP2 COX6B1 TENT5C AKR1C1 HLA-DMB HMGCS1 ACAA1 RAP1B GNAS ITIH3 H1-3 POLR2I FBXO31 H4C3 ACTR3 PFN1 KLF6 KTN1 DDX24 ATP5PO ARPC2 NDUFB7 FGG GBP5 PRKCH ALDH1L1 LITAF DCXR RPL5 ADH1A TM4SF5 EOMES RPL37A C5 UGDH ACSM2B PPIA ARHGAP30 CCDC69 HNRNPC CCL16 DNAJA1 HLA-E RBP4 SLA SLC43A1 NCOA4 UQCR10 IKZF1 PAH TOP2A SERPIND1 LRAT ACSL1 RPL6 IGFLR1 CD8A ICAM3 TMCO1 NDUFB9 RPN2 CLK1 PRDX4 CFHR2 F12 PLG FKBP2 CFHR1 CD3G SMIM14 ARL6IP5 CD96 SLC16A1 ITM2A CYP51A1 SERPINA6 CELF2 RTN4 RPL3 RPL18 ATP6V0B COX7B ISG15 ITIH2 TUBB ADGRE5 FKBP11 HSPH1 SERPING1 MYL6 DDT SMC4 HERPUD1 SLC22A7 PROC ITM2B TPT1 IFI16 PPP1R12A CFH ANGPTL8 PLEK EIF6 DUSP1 SOD1 TMEM176B RPSA TMSB10 RBM39 SERINC2 RPL10A AKR1C2 AIF1 ALDH1A1 INPP5D RPL41 HLA-B CD24 ZBTB20 PTPRC BNIP3 LCP1 BTG1 RPL18A HMGB2 JADE3 MTTP REEP6 EIF3K CES1 HDAC6 LRRFIP1 ADH4 YBX1 ATP5MJ RPL37 CALD1 ATP5MG F10 RPS8 NDUFA1 RPS25 GPR82 GAPDH POU2F2 QPRT PHKA2 SOX4 FTH1 TTN GPX3 ZCRB1 COX4I1 FYN RPS11 PVRIG DHRS3 RNASE1 RPS15A SERBP1 SEZ6L2 UBD LMAN2 EGR1 CADM1 HSP90AB1 ARHGEF12 RPS24 NFKBIA GPX2 VTN ONECUT2 HAL HSPA9 AOX1 C1QC ARHGAP9 CD69 LAX1 RPL32 YPEL3 GC TAPBP AHCY NADK2 SLCO1B3 SORD RPL14 TF APOM IL32 AHCYL1 MZB1 PPP1R15A SRSF11 HPN RPL10 GSTA1 STAU1 CD52 AGT PGRMC1 HSP90AA1 ARHGAP25 RPS19 PARK7 RPL13 CCDC88C IRF1 B2M RPLP0 HP PDIA4 HMGB1 HCLS1 HSPD1 TNFRSF1B CNTRL ERLEC1 SAMD9L MS4A1 FTL XPNPEP2 MLXIPL MGST1 ATF5 HRG ATP5F1B RACK1 IFITM3 IQGAP2 BIRC6 PSMA7 UQCR11 UFC1 COPS9 AK4 MST1 CFHR5 NPLOC4 GLYCTK MIF AQP9 COX6C SDC1 RHOC PDIA3 CCL3 NDRG1 PSME1 CD6 ABCC2 LCK LBH FN1 INSIG1 SULT2A1 PTPRF MPC2 PSMB10 CFB RAC2 IFITM1 ZNF417 SSR4 FNDC3B CYB5A OTUD5 GPAM LRG1 GSN RPS15 MET SPTBN1 CD59 RPL36 PLOD1 COX6A1 DNMT1 TM7SF2 CCNL1 HADHA NUPR1 RPS6 PIM2 IQGAP1 PCYT2 IDH1 SF3B2 HMGCS2 COPS6 RDX RPS9 CYBB ACACB C1S ARPC4 BAG6 LPGAT1 ZFP36 GPX4 HMGN2 AKR1C3 PRPF6 PRDM1 RPL34 HLA-C MRPS21 KRTCAP2 FBXW7 RPL19 TNFAIP3 GZMA ICAM1 PHYH HINT1 RGN HDGF MAT1A RPS20 MIA3 GPLD1 ITGA4 CYP2C8 ETFB VPS28 LOXL4 SELENOP ATP5F1A TMEM176A RPS12 FGA PEG10 SLC2A2 ECI2 CAMK2N1 ALDH2 F5 ZNF565 C4BPA HGD IL2RG EIF1 FASN CRIP1 FOS PGK1 TUBA4A GLUL CD8B ICAM2 HSPA5 GPNMB RBP5 HCST SPCS3 PSMB3 AR JTB GOT2 CD3D APRT XBP1 IGFBP1 RPS3 TMED10 CCL5 NR4A2 PTGES3 CYP3A5 KRABD4 EEF1G ORM1 SYNE1 SUB1 SLFN5 CYP2E1 RPS7 XDH SERPINE1 SLC27A5 CNN2 TPI1 UQCRQ SAT2 SCP2 TPM4 OAZ1 AKR1A1 AKR1B10 NDUFV2 HLA-DPA1 CBR1 EVL ITGB2 ZBTB8A ELF1 CANX FAABTP CTSA RPL31 TMBIM6 STMN1 ORM2 SH3BGRL3 PSMC5 EIF4B RAD21 TFPI STARD10 S100A4 PCDH11Y RPL23 ETS1 MAN1A1 RPL26 CEBPZOS H1-2 AFDN USP47 EBP ASPH PRKCB CYP3A7 PCBP2 SLAMF7 CTSD TLN1 NDUFA10 GSTK1 FAH EIF3L TXNRD1 FOSB SVIP COA3 DDX5 SSR1 RPL11 RPL7 YWHAZ PTMA ALDH3A2 CD27 BHMT2 CP CCNI MBNL1 ADI1 DOCK2 NELFE HLA-DRA RPS27 AKR1C4 C12orf57 CST7 IFI27L2 RNF187 RPL30 FIS1 ATP5ME AIG1 APOC3 CYFIP2 KCNA3 UBA52 EFNA1 CISD3 PIP4K2A RESF1 ZNF302 HLA-DRB5 C1R ENPP1 NIN STAT1 CD63 SPON2 FCMR SPINK1 NHERF1 ATP5PF HSPA1A HLA-A LMAN1 SERPINC1 ALDOA RUNX3 JAML CLEC2D CDC42BPA DSP FTCD XAF1 BAAT ERP29 CLU ZNHIT1 C19orf53 ATF7IP UBA1 SKAP1 SP110 ATP2B2 PSMF1 TXNIP ADH1B RPL27A SEL1L3 CLIP1 MKI67 NEB HABP2 SEC14L1 FCER1G GGH ENO1 VAT1 KLRB1 ACTB RPLP1 HLA-DQB1 C3 NDUFB11 TIGIT DHCR24 RPS18 STAB1 MYO1B PRDX5 MRPS18B SSR2 HDLBP TTC3 ACER3 FAU CSNK2B FST PLIN5 POR STK17B C2 HPX RPS3A EPB41L3 TIMM17B HLA-DPB1 YWHAB COX7A2 MYLK TSC22D3 SPP1 PSMB9 MYH14 PRPF38B ACADSB CDK5RAP3 SH3KBP1 CSDE1 ANGPTL3 UCP2 RPL15 HSD11B1 PSME2 ERAP2 SLC17A4 RNF181 LAG3 DST RARRES2 CCND2 UBC SRSF3 CD44 SLC2A4RG ANKRD12 IER2 SERPINF2 PTPRCAP HSD17B6 NPM1 DAD1 FGFR3 FGB ATF4 HJV CALU RPL39 EIF4EBP2 APOE ACSM5 MAB21L3 PON1 CD74 CPB2 SLC13A5 GATM MYCBP2 AKAP13 ACSM2A FGL2 EEF1B2 FYB1 JUN ZFP36L2 BHMT RPS23 PDIA6 EIF2S2 IGLL5 KIF5B PNRC1 SP100 CTSS C1QA COL18A1 LYST INHBE ID2 KRT8 KNG1 CES2 ALDOB TXN SP140 COX5B DOCK10 GOLPH3 SDC2 PXMP2 TYROBP ACSL4 ST13 PPIB SYNRG LTB FABP1 RBM25 DIS3L NDUFS2 BTG2 NDUFB8 TOMM6 RPL8 CAPNS1 DDAH1 RPS13 UQCRC1 MAP4K1 CAT ATOX1 ASL CD38 ACTG1 MSN ASGR2 LDHA F2 NACA GIMAP4 SAT1 PSMB1 CPS1 TCEA3 TPM3 TST RIPOR2 CUTA NDUFB2 SCD APLP2 TTR TMT1A GIMAP7 XRN1 IL7R RPLP2 RPL35A NDUFA6 TMEM258 MLEC CYP17A1 PRDX1 HSPE1 GPC3 UGT2B4 ITGAL SERPINA1 COX14 FMO5 CD81 APOB TM4SF4 SMARCA1 RGS1 ALB UXT NSD3 ISG20 RNF213 PRF1 SRGN H1-4 ITIH1 SELPLG WIPF1 HPR ATP5MK SRP14 NAXE ADA2 PRXL2A PRG4 COXFA4 CRP RPS2 ITGB1 RGS2 COX7C DNAJB1 PLIN2 FCGBP RPS29 LAPTM5 CDK16 FURIN CALM2 GABARAP ZRANB2 ARHGDIB HTRA1 CDO1 TPP1 TSC22D1 RPL9 GMFG SEC11C RPL12 ST6GAL1 CMBL RPL4 CHI3L1 POMP SEC62 ARID5B RPS28 RPS4X RPL22 FDPS AHSG RPL7A SERF2 CYP4A11 SELENBP1 GSTA2 KRT18 RPS21 CD84 CENPX POLR2L H3-3B LGALS1 ABL2 TMSB4X C1QB ERBB3 IDI1 PTP4A2 ELOB ITIH4 CALM1 PSMC3 F7 CXCR4 IKZF3 ECHS1 RPL23A OSGIN1 EI24 VIM JUNB PPARA NDUFS6 RPS14 NFIA ARL6IP1 H6PD CCL4 APOA2
Column: cm9-136-485-s002.xlsx-Supplementary_Table_3-Supplementary_Table_3_Gene_list_of_912_HDRGs
Caption: Supplemental Digital Content

Genes (38): IL23A ICOSLG TNFRSF18 CD48 CD40 VTCN1 B2M TNFSF4 TNFSF15 FGL1 LDHB CD80 JAK2 IL12A YTHDF1 LDHA JAK1 LDHC CD86 CTLA4 ICOS PVR IFNG IL12B LAIR1 TNFRSF9 PDCD1 SIGLEC15 LGALS9 LAG3 PDCD1LG2 NRP1 LAMA3 CD8A PTPRC HAVCR2 CD70 HHLA2
Column: cm9-136-485-s002.xlsx-Supplementary_Table_4-Supplementary_Table_4_38_immune_checkpoints_were_selected_based_on_the_published_literatures_and_existing_researches
Caption: Supplemental Digital Content

Genes (723): DOCK10 YBX1 RPS4X APLP2 MYNN SLC43A1 CLEC2D PARK7 PEBP1 CALD1 GGH UBA52 HAL CYP2E1 SERF2 TMED10 MST1 NDUFB2 ALDH3A2 TMT1A PCDH11Y CD81 FYN LDHB ATP2B2 ABL2 CANX SYK FASN PVRIG PSMF1 RGS2 GPNMB RBM39 EGR1 HSPE1 ARHGAP25 KCNA3 SRP14 PPP1R12A NDRG1 STAU1 RPS15 EEF1D DOCK2 NDUFB7 POR TM4SF4 AGXT FOSB DCXR LTB PSMC3 DAD1 RPL11 FIS1 CD44 FGL2 KTN1 AKR1C2 ICAM3 SCD ORM1 CYP2C8 APOA2 CD96 CES1 EIF4EBP2 RPL23A FCN1 GOT2 RPL35 PABPC1 CD2 SPP1 CALM2 F10 ERBB3 MS4A1 ABCC2 GPX3 IKZF1 ETFB SP100 SLC25A3 CSNK2B RARRES2 SP140 RAD21 ENPP1 RTN4 CCNI CTSD CHI3L1 HSD11B1 MYCBP2 HABP2 LAPTM5 ARHGEF12 ITIH3 ZNHIT1 NQO1 CAMK2N1 RAP1B CALM1 SERPINA3 RPS29 HSPA1A UQCRC1 APOC3 ITGB1 UCP2 TTR HSPA5 SCP2 ATF7IP PRKCH KRT8 HLA-C POMP VPS28 QPRT PSME1 UBC POLR2L DST PFN1 UGP2 ACTB HADHA CDK5RAP3 CYP17A1 CD3G TMEM176B CCT5 ONECUT2 BCAP31 LYST TNFAIP2 APOA1 XPNPEP2 FST TPP1 CAT TXN COX7C SLA TF GADD45B SORD CFB GLUD1 CALU SPTBN1 PGK1 MCL1 CRP RDX AGT H6PD CCL5 AHSG DNMT1 C1S LRAT COX7B CPS1 GMFG CD74 ARG1 FNDC3B EIF1 RPL7A UXT TPI1 NFKBIA RPL10 DDX24 EFNA1 CSDE1 GATM GIMAP4 TIMM17B AFM PCYT2 SELENBP1 EBP ATOX1 GOLGA4 S100A4 CD27 MMP9 IL32 MYH14 FOS MET AZGP1 SLPI ITIH2 LMAN2 HERPUD1 RPS3A IQGAP2 SOX4 SP110 CCNL1 KIF5B FBXO31 SEPHS2 HMGB2 IDI1 HDLBP GLUL PRDM1 HSPH1 PSAP UFC1 RPL39 TYROBP UGT2B4 JTB HLA-DMB SF3B1 SERPINA6 UQCRQ CUTA PDIA3 NDUFA6 RPL12 RNASE1 ATF5 KLF6 HSD17B6 HTRA1 RPS2 RPS8 CYB5A FGG B2M GPC3 SDC2 SMARCA1 RPS14 CYP3A5 CYP3A7 TTN SPINK1 CDC42BPA VIM CYP4A11 SLC22A7 EEF2 LPGAT1 BAAT GZMA FDPS RPL29 YWHAZ NPM1 TOP2A ECHS1 PIM2 HMGN2 ELF1 EI24 CTSS C1QA IL7R NEB DSP SMC4 MAT1A SLCO1B1 COX6A1 CYP51A1 PRPF6 DDT IDH1 STAT1 GPLD1 OSGIN1 RPL13 PFDN5 HSP90AA1 RPLP2 RPL15 STAB1 MORF4L1 APCS KNG1 COX7A2 ISG15 HCLS1 GSTO1 TLN1 PPIA EEF1A1 SELPLG RPS25 PTMA JUN RPL41 FAU RPL22 APRT KHK GOLPH3 SSR2 CYFIP2 PROC HGD SERPINA5 MKI67 RBP4 TM4SF5 PLEK RPL3 NDUFV2 TPM3 INHBE PECAM1 PRDX1 RPN2 SH3BGRL3 EVI2B OS9 ACTG1 HDGF YWHAB PTP4A1 TFPI FABP1 PHKA2 HSPA9 DHCR24 CBR1 HLA-B RPLP1 RPL32 PNRC1 PTPRF MLXIPL PSMA7 RPS23 INPP5D CD69 FTL HLA-DPA1 BHMT2 PRG4 ACTR3 MAP4K1 HMGCS2 PQBP1 RBM25 FKBP11 ADH1B CFHR2 VTN FAH MRPS18B PAH RUNX3 FBXW7 RPS12 NUPR1 CCT3 COXFA4 TSC22D1 SPCS1 SLC2A2 BHMT CYBB AKR1A1 HAO1 PLOD1 GSTP1 KLRB1 UBD ACAA1 RNF187 AKR1C4 DNAJB1 PON1 F2 FAABTP CD84 PRDX4 HLA-E TNFSF10 SKAP1 RPS16 RPS24 TPM4 LAG3 RAC2 SYNE1 HMGB1 HPX CCND2 TPT1 SLAMF7 BTG1 RGS1 F12 HLA-DQB1 HP APOM PXMP2 RPL30 GNAS SQSTM1 HSP90AB1 FKBP2 NIN ITIH4 VAT1 CLK1 RPL9 IRF1 FTH1 PHYH GABARAP FMO5 ALB RPL27A PRPF38B COPS6 AIF1 FURIN EIF4B PDIA6 STK17B STMN1 NDUFS6 GSN PTGES3 ID2 PDIA4 PAIP1 PEG10 EIF2S2 P4HB MAN1A1 CD38 HMGCS1 CXCR4 CCDC69 PSMB10 APOE ZNF302 GSTK1 PON3 CD6 ADH1A LGALS1 RPL7 ITGAL SERPINC1 LDHA NHERF1 ITGB2 SON WDR13 CDO1 FNBP1 CD8A BTG2 COTL1 ATP6V0B RPL31 FKBP5 RPS11 FCGBP ICAM2 JAK3 TMSB10 IL2RG CD52 SDC1 IFITM3 MYLK AHCYL1 CIRBP SLC2A4RG CBLB ANGPTL3 APOH IFITM1 SLC27A5 CYBA FGB UBB SF3B2 LCK RPS19 RPS28 GPX4 MIF ASGR2 LRRFIP1 RPL6 SSR1 RPL35A RPL14 HLA-DPB1 SERBP1 PLG CCL16 FTCD ASL USP47 INSIG1 AHCY C19orf53 SEC14L1 FCER1G RPS20 PSMD4 CLU SULT2A1 RPS27A NACA ZBTB20 HPR AMBP RPL19 RPL23 CES2 RGN ARID5B TUBB COX6B1 PSMC5 RPLP0 TSC22D3 UGDH MSN TM7SF2 ENO1 LCP1 SLC25A1 TNFAIP3 SYNE2 CFH PSMB1 CD63 RPL27 HRG IQGAP1 CAPNS1 ARL6IP1 GSTA1 ID1 SAT1 CPB2 LITAF CCL4 CTSA PTPRC SPCS3 COX4I1 DDAH1 WIPF1 MIA3 LMAN1 NDUFB8 RPL36 CFHR5 RPL5 CD59 INSR EPB41L3 PPIB RPS6 APOB HINT1 C5 RPL10A IER2 ITGA4 ACSL4 ITM2B ITM2A OAZ1 ST6GAL1 ERP29 ACADSB FGA ZFP36L2 TAPBP MYO1B ISG20 SUB1 SERPING1 COX6C IKZF3 TXNRD1 RPS9 SERPINF2 ALDH1L1 MBNL1 GPX2 ATF4 EVL HLA-DRA ZFP36 MEF2C RPL4 CD3D LAX1 TST MYL6 RPL18 DUSP1 TNFRSF1B PTP4A2 TFR2 PPP1R15A ARPC4 SLC16A1 PGRMC1 APOC1 NPLOC4 MTTP SEZ6L2 PPARA RPS13 NKG7 DNAJA1 CD24 PSMB3 COX5B BNIP3 KRT18 AQP9 ALDOB CP LBH IGFBP1 SSR4 HDAC6 ARL6IP5 XDH IFI16 EEF1G NDUFA1 RPS18 PCBP2 ACACB RHOC ALDOA NDUFB11 HLA-A ST13 CST7 ASPH PSMB9 SLCO1B3 PRF1 SERPIND1 ALDH2 COX5A AKR1C3 C4BPA SLC17A4 NCOA4 F5 COL18A1 DHRS3 C2 GAPDH HPN SERPINA1 AOX1 RPS21 PTPRCAP AKR1C1 RPL37A TXNIP ARPC2 MTDH ADI1 ICAM1 C1R TMCO1 HSPD1 ALDH1A1 RPS27 SOD1 AR DDX5 JUNB SPON2 NDUFS2 GC ANKRD12 ETS1 SERPINE1 AKR1B10 ACSL1 RPS7 AKAP13 RPL8 C1QB POU2F2 ARL4C CD8B ARHGDIB TTC3 TMEM176A XBP1 CNN2 ITIH1 HLA-DRB1 FGFR3 F7 PSME2 FN1 EEF1B2 RPS15A CDC42SE2 RPL37
Column: cm9-136-485-s002.xlsx-Supplementary_Table_5-Supplementary_Table_5_The_expression_profiles_of_723_HDRGs_in_training_cohort; cm9-136-485-s002.xlsx-Supplementary_Table_6-Supplementary_Table_6_The_expression_profiles_of_723_HDRGs_in_testing_cohort
Caption: Supplemental Digital Content

Paper: PMC10106201
